Paper: PMC11186088
Gene lists read by software from the paper's tables and supplementary files (Rummagene). Names were converted to human gene symbols, whatever the organism studied; row order is not kept.

Column: 12935_2024_3403_MOESM3_ESM.docx-0-Gene
Genes (6): PKM GAPDH SLC10A3 SLC2A1 HK2 LDHA

Column: 12935_2024_3403_MOESM10_ESM.xls-between_DEGs_and_co_expressed_g-Unnamed_1
Genes (1751): PGLS TBX10 RLIM CSNK1D ANKFY1 MRPL44 DNASE1 SALL4 MPHOSPH9 GUF1 UAP1 SRBD1 CAPRIN1 VRK1 SDHA TSR1 TSPAN31 ARL11 ZMYND8 EPN1 RNF145 RAB27B RBM47 DTWD2 UBQLN4 MAGIX TIMM21 DYNLT3 TIMM17B WNT10B AQP6 USP27X NAPG SLC2A11 EEPD1 STAG2 ZDHHC1 HAAO LIN52 ZDHHC24 HMGCR DLGAP5 PLOD3 PRKAR1B ZNF688 TCF7 ZNF674 ST3GAL2 GMEB2 MUC1 DUSP16 GPRASP1 GNB2 UPRT RCC1L PIWIL4 PGAM1 HOGA1 GHDC BICDL1 CLTC TAF1L GNB1L POU5F1B PHAX CHN2 NKAP ARHGEF9 ARFGEF3 CTTNBP2 GEMIN8 KRABD4 GEMIN4 PKDCC PRCC SYCE1L HID1 EIF2AK1 SMUG1 EREG CDC7 PEX16 MBTPS2 AARS2 PGGT1B LRIG3 ZNF75D VAC14 PLXNA3 SEMA5A OTUD5 TEAD3 IGSF22 UBE2D4 GDI1 TPD52L2 LAMP2 DHX9 SPAG4 FOXP1 ZDHHC9 RAB22A YIPF6 PLS3 EPRS1 C18orf54 TPR EVX1 CYP3A7 AMER1 HNRNPC TNFAIP8 APOD SLC25A43 FGD1 CXCR3 IL2RG NUP42 SPRY3 PORCN SLC41A3 VPS53 NODAL SARS2 SLC35E4 EIF2S3 KRT12 ZRSR2 CCDC68 NRXN2 ZP3 TSC22D2 OSBP2 C11orf52 DHX33 DAB1 PPP1R3D CSRNP2 COL9A2 CST3 GLOD5 GFI1 ANKK1 MRPL19 HTATSF1 AGA TIMP1 GRP TMEM216 SMPX DIO3 SYNCRIP EBP RPS6KA3 PSPC1 NPM1 ITGB5 CHIC1 SPNS1 TYMS KCNH2 RPA4 ESCO1 TSLIG3B SLC50A1 TRAPPC14 RIBC1 FUNDC2 NCOR2 TBC1D14 MAP3K5 DUSP26 BCLAF1 ZNF275 HSPA5 CDCA2 PLP2 PSIP1 ELN UQCRH ASAH2B PURB DEDD2 GRAMD1A PPARGC1B NAALADL1 ATF1 STK40 KCTD9 ZNF263 ZNF74 ZNF513 NUCB2 ASPHD2 GAS2 USP9X PDZD11 TDG FCGBP DGKG TSNAXIP1 ZNF646 SRPX2 ZNF213 URGCP TLCD3A MAFK MAGI2 YES1 SLC2A8 POLR3G PLA2G15 ILF2 GAL3ST1 SPATA2 PTTG1 GRPR CUX1 MCMDC2 PQBP1 PHKA2 SLC25A5 CERT1 ARK2N MTCP1 ZXDA KBTBD2 SMOX EXOSC9 CXXC1 ZC3H18 PRKRIP1 USP14 ADGRF4 BMS1 FXN PANK3 RTKN2 RAB25 ACTL10 MPP1 ACOX2 PABIR2 DHX34 RBBP7 MRM3 BLOC1S3 ARHGAP19 SOCS6 SPMIP4 COMT MYH7B CCNO MYO15B CILP2 CEP112 MEAK7 MUC2 ZGPAT RXRG TLDC2 MTERF1 ZNF280C CPEB3 IMMP2L NDUFS2 MCM6 RBBP8 ATG4A IRAK1 HSP90AA1 CAPN3 GOT1 MED12 ZBED8L NDUFA1 SEH1L USP6NL ACSBG2 FMO4 WWOX UQCRC1 TOLLIP THOC2 GNPTG ACOT9 PADI1 CLCN5 ZMAT1 FAM120C TMEM89 RRM1 DUSP12 CEBPB CDC27 PNCK ARMCX6 HPSE PSMD10 FBXO36 PDK3 GPR143 CENPE UQCC1 NEU1 ATAD3C CPSF2 NAA60 RHOA PEX39 CETN2 DEPDC1 ARF5 HSF1 BLCAP NSDHL ADGRF3 NXT2 SRSF11 SLTM WDR44 ELP2 TINAG ZSCAN21 PTPRO RAB5IF FDPS ADNP2 CDK5 ZNF541 PROC MPDU1 TARDBP NXPH1 GNPDA1 CCDC120 ZMYM3 RPRM DDX46 HINT3 ARHGEF18 NR2C2AP PRPSAP2 PGCKA1 CCDC85B SPDL1 YAE1 NECAB3 DERL2 TOR1AIP2 TCEAL1 ACBD5 ZC4H2 RPS12 PPP1R1A DNAJB6 CYTH3 JUP ADCK2 QPRT TRIM25 REPS2 HOXA1 MCTS1 FBXO28 ADGRG1 TAB3 CNOT6 TCEAL8 HIF1A RPUSD1 IBTK OPHN1 IL34 SS18 ARL13A PHAF1 NSUN5 YOD1 OFD1 AKT2 ZMIZ2 HNRNPH1 RAC3 TNFRSF10D PCBP4 RFX5 SHBG XPNPEP1 CSNK2A2 PIPOX OAF MIS18A MOSPD2 TAF7L ZNF503 AMFR TMED4 MFAP3L VSIG10 PGM3 DNASE1L1 HUWE1 PEDS1 FARS2 TMX3 TPST2 KIF11 STOML1 IRF5 IFNLR1 ELK1 RBM34 ERF CEP78 LY6G6F ZNF630 SLC48A1 DMRTC1B MRPL35 DAGLA SYT7 SHLD2 AS3MT DECR2 GARIN1A KIF15 KCTD21 CDK5RAP2 HSPB9 MIB1 KCNMB3 NPEPL1 TP53RK STYXL1 DLAT RALY RBM42 MMADHC C5orf52 NDUFS4 UBQLN2 MID1IP1 DHRSX TSR2 GABPA TMEM176A PVR RILPL1 ZNF319 ECI2 GPRASP2 ZNF12 GSTK1 ANP32A VPS4B SLC30A7 CEP43 ELL MMEL1 TMED7 ENGASE PPDPF SERTAD1 GRID2IP ORAI3 TNFRSF11A ARL4A ZFTA NUP62CL KIF20A VAPA BRSK2 GCC1 SYN3 CNDP2 SLC25A14 YTHDF1 BCL7C MANSC1 PRR15 COPS6 REV3L ATP6AP2 ELK4 NAPA ZNF853 NCBP3 TBC1D25 C6orf15 MED29 ARHGEF5 SNX12 LRWD1 PTPN2 UNC93B1 TSNAX CTDSPL2 POMK SYS1 STK4 UCK2 IL13RA1 ILDR1 MMP20 SGO1 LAGE3 CCDC170 FAM199X RYR2 TYSND1 KXD1 EIF6 BUB1B VEGFB ZNF8 SLC25A6 SHROOM1 TSC22D1 BCL2L10 DCPH1 KRT23 CRYBA4 ZFTRAF1 FITM1 SHROOM4 H2AB1 SMC4 EHF ZNF397 CRPPA CTDP1 RNLS PABIR3 FADD PIMREG PCDHGC3 CATSPERB CEMP1 PLA2R1 CRK PMM1 PUDP SLC3A1 CELF5 TSPAN13 MANEA TMEM117 LRRC73 MTTP PKP1 NKRF SLC45A1 DCP1A ARMC8 RASL10B DDAH2 VAMP7 GOLGA4 AFG3L2 SCARB1 PTGR3 PGK1 TATDN3 LMNB1 ADGRG6 MUC4 GLA NCOA7 METAP2 CCM2 HOXA2 DHX15 HSPA4 AOAH ARPC1B METTL4 SRC SLC39A7 SRP72 LAS1L CUL4B C1QBP CXCL3 GOLGA6L1 RHEB ZNF524 ZNF786 CXCL1 UBE2A NUDCD3 GP6 PFKFB1 CLINT1 MTMR10 CRCP PRXL2B TM6SF2 ACTB SERPINE2 ANKRD12 SIRT2 TRIM4 SMS SLC28A3 TRIP11 FIS1 SSR3 CTR9 ADRM1 RPL22L1 PRICKLE3 MYO5C ZBTB7C CLSPN TCEAL4 TLE6 MSANTD1 LARP6 C1orf56 ATP5F1A SULT2B1 SLC25A37 NFIX SRCIN1 IQSEC2 WDR7 MEX3D NSMCE1 APOO ZFP91 MTHFD2 UPF2 ABCD1 NR1I2 MLH1 RAB9B PXMP4 HDAC8 MANBAL BTBD16 WDR41 PPIG SLC39A4 ARMCX5 PSMC2 UGGT1 KPNB1 MTG2 NEK2 UPF3B TIMM17A GOLGA8G MCM10 RAB3A MOSPD1 DGAT2 RADX PARP1 RPGR CHRFAM7A TAF4 DNAJC28 MFAP1 HOXA3 IDS SLF1 TNMD SCAMP4 SMAD2 MSI2 MRPS9 HDGF RBM41 SLC22A11 RRAS B3GALNT2 SUSD3 MINDY4 SLC60A2 ATL1 AAR2 USE1 ZNF746 FAAH2 TIGD7 APBB1 PRP4K MRPS27 DNA2 HMGN3 UXS1 USP1 PGAM2 TSPAN6 KLHL36 RTL8A R3HDM2 TMEM150B RNF113A ZNF574 FLYWCH1 FRRS1 TTLL9 SUZ12 C7orf25 GDAP1L1 ZCCHC2 SLC35A2 ACTR5 TEX261 OGT FECH WIZ UBE2J1 CHCHD4 RPS6KA6 FAM219A NUP88 PPP1R3F IMMT TCTA SUV39H1 GRIPAP1 DYRK1B MYL11 MAP3K11 ZSCAN25 MBLAC1 SRPK3 TMLHE KCNMB4 PRLR PMEPA1 CENPF PFAS TBC1D8B MTREX KLHL15 PIK3IP1 N4BP2 FAM149A EDEM3 UBL4A IWS1 EEFSEC TMC6 F8A1 WFDC10A TRIM41 R3HDML COX7B NUDT16 RBM25 TMEM192 PRDX4 NR1D1 NHLRC2 IL17REL YY2 CRACDL ELAC2 SLC6A4 ISLR2 APLF ZBTB33 SERBP1 BCAS4 GTF2IRD1 TMEM198 SH3GL1 PIGA WDR26 UHMK1 GARIN5A LEO1 RACGAP1 ETF1 LCN2 PRR19 NUDT14 CARMIL1 NBAS SLC2A9 BRAT1 EDEM2 ADAR SRD5A3 LAMTOR1 OCRL SHPK TOMM20 KCNK5 MAP3K10 UBXN8 CRYAB UBE2G1 GRM8 CCDC92 EPDR1 PBDC1 PHF8 ZDHHC4 TRIM38 RP2 MED14 AMIGO2 MTARC1 PLCG1 SLC12A9 CSTF2 BFAR NCOA6 HAP1 OIT3 PLTP THUMPD3 SSUH2 PDLIM2 COX10 DEXI HCCS WWC3 EIF4A1 PDE4D NAALADL2 XBP1 FANCD2 SEC11C RAB9A SLC10A7 CHMP4B RENBP MTCL2 NSD1 ERAS KLF10 RFC1 SLC31A1 COL17A1 RBM3 SLC39A13 OSBPL2 ATP5F1B KRT83 CHUK SDCBP CYP2B6 NFIB IRAK4 CIP2A DKC1 AREG AGR2 BORCS5 RSPH14 ZNF182 MRPS33 TXNL4A ZNF358 SMIM29 MAP1LC3B2 RHBDD2 TSPYL2 TIMM22 ABCC6 HSFX2 RAI2 TMEM243 RHCG KLHL10 CHMP1A TIMM8A IFT52 FHOD3 ASCC3 EFCAB10 ZC3H12B RNPS1 PGAP1 BUB1 SLC35H1 SPIN2B ITGA6 KPNA5 HSD17B10 SMC2 MOSPD3 AXIN1 BSCL2 HMGB3 GRIN1 HSP90B1 HPRT1 PRPS1 NCAPH EPB41L1 ZNF24 WDR45 NARS1 MMS19 EIF5AL1 MAGT1 CHTOP CIITA PDK1 TRIM37 SSC4D TAF1 TMT1B RAP2C DCAF6 KRT15 GNL3L TH RELCH P2RY1 PIN4 GPRASP3 AMMECR1 TAF1A CNTROB CAPS2 SMURF1 LRRC43 UTP14A ZBED1 LIMK1 PSMB6 IL22RA1 SLC25A47 PCNT LGI4 IHH TSNARE1 LPIN3 SASS6 FAM131A ABCG1 RABGEF1 LRRC26 MCU MRPS5 BICRA ZYX ME2 GPR37L1 DNAJC10 LRRC36 EIF4EBP3 FAM3C MMACHC TBCB DCAF12 ZBTB11 NOL4L RABGAP1L COPS3 STARD4 PNKD WBP2NL THAP10 PRSS36 RUSC2 C5orf15 TMEM178A MAP1LC3A GMDS TRAF3IP2 MUC20 CPNE1 MORF4L2 MMGT1 ZNF232 WRAP53 ARSD MPST ABHD10 ACOT8 ENOX2 EIF5A SPINDOC RBM8A SCAND1 ECT2 YPEL5 NKD1 RELA ZNF519 DSG1 DYM TMSB15B CD99L2 ZCCHC24 PTPN1 CCT3 CKAP4 ARMCX3 LIN9 SIAH1 NSUN4 SOD2 FBXO16 MIA3 ASB9 HNRNPR DDX27 TMEM240 WFDC10B ZXDB VMA22 EXT2 ERGIC3 LY6G5C GMPPB LGR4 PAX8 HDHD2 SYT3 PTGER2 NFKBIZ VMAC RPRD1A PJA1 LRRC37A3 TRIM24 TAC1 RAB41 INTS6L SMCHD1 SLC5A6 GDPD5 SPSB2 LRRC49 PIWIL2 MTHFR NDRG4 PRAP1 WFDC13 ZWILCH NELFCD FMR1 CCNG1 DLG3 ASMT CYB5D2 PHF7 IVNS1ABP FAM53A FTSJ1 TMEM59L HTATIP2 PDHX TES TNFRSF12A PIK3C3 JUNB VCF2 CWC27 PLIN1 MALSU1 KIF20B MAGEE1 CFAP210 HNRNPH2 SLC4A5 RNF138 GNG4 ZNF81 MAB21L4 MAGED1 PDE12 MAP1LC3B CHP2 MOGAT3 TMEM164 DHRS12 BRI3 COMMD7 OSER1 POLR2J SLC5A11 TM9SF4 FCGRT PGLYRP4 NUS1 CTNNBL1 INPP4B SKAP2 H2AC8 CEP97 IRAK2 PACS1 ASRGL1 NAA10 SKA1 SSH3 SPTLC2 LRRC75B TMEM167A BARD1 MID1 NOTUM RAB26 ABAT POR MIS12 S100A9 RAG1 IER2 HHEX NSMCE3 ANKH ZNF320 SCFD2 GALNS ELOVL6 CTU1 SNAPC3 YTHDC2 IPO9 BCAP31 LRRFIP1 DAPK3 GPKOW FTSJ3 AKNAD1 CLDN15 CD2BP2 PRAF2 HS1BP3 WASHC3 KIF4B HIBADH HSPA1L CMC4 TAF6 DCAKD MRAP2 TRPC4AP SPMIP5 PEPD N4BP3 SMAD4 NEDD4 TRAPPC2 SHANK2 FASTKD1 WDHD1 TAF5 RPL17 ATG9B GLRX SH3BGR ZSWIM3 ORC1 RPL39 TAF9B ROMO1 GNA12 PELP1 KIF1C MAPK6 STIM2 CYP4F3 TMEM120A ALG13 RHOB ZNF449 SFXN1 CEL SECTM1 NDUFB11 HDAC6 TIFA SCO1 ATP11C SNRPD1 SLC39A5 EMD PGRMC1 SLC25A11 SLC18B1 UBE2K SLC22A4 ANP32B DIAPH2 NUCKS1 TMX2 IER3IP1 FAM186B EEIG1 PPP1R15B F8 TUFT1 DGUOK MYOM3 RBMX2 DCAF4 RBFA ZNF143 PARD6B KRTAP5-4 TRIM7 SPPL3 DARS2 UBE2H PEX10 KCTD7 SPATA2L LMAN1 SLC9A6 MLLT1 AP2B1 ABLIM1 WDR76 SPIN4 MRPL42 FAS SFPQ ALKAL1 PRPF6 CEP192 FAH EFNB1 CPSF6 SPATA25 SCYL3 STK31 RARRES1 RFLNA SLC22A2 NDC1 CLCF1 ARFGAP1 NMT2 ADAMTSL2 STBD1 SPAG5 KCTD3 PPP1R35 DDX56 TBX6 GTF3C4 PDRG1 PTAR1 PAX9 SH3BGRL ATP7A DNAJB2 XIAP HABP4 CDC73 ELMO2 CTSA TESK1 ELF4 CEP76 HUS1 LY6G6D HERPUD2 POLA1 BCL7B NEK4 GATAD1 TCERG1 ST7 NONO CYP27A1 SWSAP1 WT1 CRYBG2 MMP11 POLH KIF14 COLEC11 NHERF4 TET2 MPLKIP AKAP17A PNPLA4 PRRC1 PLAAT1 DSG2 SRP9 UBN2 NHEJ1 TCF7L1 SNX21 UBC CHM SLC7A9 INSYN1 C11orf68 C1QTNF3 ITGB1BP2 C1orf105 MOCS3 KRT40 RTF2 STK26 BCL2L1 PDSS2 CCSAP ASPH NUDT7 FAM135A CCDC22 KLHL7 SERPIND1 RRAGB SDHC BRCC3 CNOT10 UBA1 NCOA5 TMEM150A SDC4 FAM156A PACRG HEPH MGRN1 SLC10A3 TRMT2B SYAP1 TMEM185A ABHD3 TTLL11 PPIL4 AP5Z1 LSMEM1 CHAF1B SLC52A3 ZNF516 SF3B1 PRR14 PUS10 STPG4 GFM2 CDIPT BCLAF3 PLA2G12B VPS45 STIM1 FGF13 HDLBP HNRNPU MSL3 ARMC10 COG2 NGEF ABHD12 SLC7A11 G6PD OXCT1 RHOD MAPRE3 AMOT MAP6 CASK STON2 RHBDF1 KCTD13 TTPAL TMUB1 SON NCOR1 LRRC41 FUBP1 ABHD16B CYB5D1 KNL1 MPZ TENT5C C1GALT1C1 RNF182 POLQ HKDC1 CUL1 GPATCH4 PRPS2 HDAC5 NCK2 ZNF41 GGT7 GJB1 ZNF280B ZNF335 CDC40 YWHAE GID8 RPS4X FUZ NAT16 CADPS RPL36A SREK1 TMPRSS4 PHIP SEPHS2 BACE2 ARAF NT5DC2 ARHGAP11A NHLRC1 ADRA1D TNIP3 GMEB1 STEEP1 RTTN THRAP3 TCEANC MECP2 NAPSA EOLA2 SPOPL CCNQ HASPIN UNC13B MTMR1 IGBP1 RNPEP SHMT1 UCHL5 RBFOX3 ENTPD8 SLC2A1 KIF18A RFX3 GLOD4 NDUFS1 HAUS7 AIFM1 TENT5A PHF6 IZUMO2 SLC9A8 RPA1 JADE3 TRPM6 DYNLRB1 FAM89B TMEM181 RPL10 MET ZNF862 SIPA1L2 RAB11B GOLGA7B PRSS53 RNF125 KRT80 MBOAT1 CACNA2D4 PCMTD2 TMEM184A ANP32E KRTAP5-5 BIRC3 CDA C12orf57 BRI3BP ZSWIM1 LMTK3 PDZD7 CENATAC SET USP11 SPACDR HM13 ATP6V1F PPP2R3B RNF128 THAP8 NDUFC2 CCDC186 MRS2 TNPO1 CDC50A IARS2 ATF6 BCORL1 PCIF1 LPCAT1 FOXO4 FANCE DPM1 TFE3 CDK13 PRRC2C GCN1 TMEM183A GET4 MORC2 DSC2 ASPM AAMDC SPDYC POLR2A SEMA4G LIN37 GABRE SPIN3 VTA1 ZKSCAN3 PSME4 HBS1L QPCTL BORCS7 PDZK1 LIN7B CRYL1 PIGN CASP8AP2 RDH12 CLCN7 RAB28 SLC28A1 IYD PPP1R12C SLC29A3 LATS1 TOM1 ADCY3 FAM50A WDR13 RANBP2 CARS2 SNX15 CNOT4 SYNJ2BP CEBPA SIN3B YWHAB ACBD3 IBA57 CHPF POLD3 TSC22D4 JOSD2 IL17C FRA10AC1 MEPCE SYTL4 CLDN4 DNAJC6 NUSAP1 CKS1B ZNF618 CHPF2 SEC24A KLHL31 MTM1 ATP9A PHKA1 ATP5MC3 DTL CPOX SMYD4 ARL2BP IGFL4 KLF7 APOOL ZNF394 RAD51 SBDS CYB5B NSL1 DAG1 SLC25A44 CAMTA2 SSR1 STAU1 KCNK9 NDC80 MTERF4 SERP2 CABP1 DLGAP4 PALM GJC3 C18orf32 SLC45A2 KPNA7 SLC19A3 EDA GLRA2 WIPI2 RNF216 POFUT1 USP26 NUP188 CXXC5 CTDNEP1 IFITM5 MMP24 GALNT11 MDH1 MUC5B SYP DNM3 TRMT61A PEX11G MAGED2 TIAL1 TMEM248 STX16 CAMK2N1 CTPS2 DPP6 APEX2 CLTRN NDUFV2 ACE2 CRYGS PPAT TERT GPC4 RNF135 ZBTB8A GPR153 GOLGA6L6 INO80E C9orf57 HSPB1 FUNDC1 CTSH NCAPG VMA21 ESCO2 BNIP1 VBP1 ABCB7 PDHB SNTA1 TPM3 SLC22A3 RTL8C H2AJ POF1B CD2AP TMEM176B FBRS KIF4A CEP57L1 PCCB DAGLB METTL25B RBBP8NL RNGTT CHRNA7 CDK16 EEIG2 APLP2 IKBKG SFXN5 UXT POTEM TMEM35A TINAGL1 DONSON JAK2 SHLD1 FBXL12 RARA TOMM34 ACOT1 CARM1 PRMT5 ZNF777 SATL1 PHF11 CCDC159 MED9 SORD NXPH3 CYP2S1 DNTTIP1 EXO1 AUTS2 CLPX EOLA1 CPO HSPA12A AP4M1 SSR4 SQOR PDHA1 SCML1 ZNF706 TREX2 PHACTR3 ASB13 EXOSC10 MTNR1A INTS15 EIF3A SLC13A3 MPV17 RARS1 MAST2 YKT6 ATPAF2 TRIM54 GCNA TTLL2 DAPP1 RAB11FIP3 TC2N GK5 CYP17A1 ASMTL USP30 CYP4B1 RBP4 KDM5C PIAS2 GMNN ITPKC VSTM5 SLC30A2 AP1M1 CKAP2L PBK LFNG ZNF414 FH CHLSN GSS SLC43A1 ATP6AP1 PI3 KIAA0586 SOWAHD EIF4E2 ART5 CYP3A43 KNG1 MTO1 STX4 SYN1 DEPDC1B PHYH CAMKK1 TTC13 PRKACA CANX SLC39A6 TPRA1 ZNF830 ATRX

Column: 12935_2024_3403_MOESM10_ESM.xls-between_DEGs_and_co_expressed_g-Unnamed_2; 12935_2024_3403_MOESM11_ESM.xlsx-Annotation-Table_S10_Enrichment_analysis_of_overlapping_genes_analyzed_by_Metascape; 12935_2024_3403_MOESM11_ESM.xlsx-Annotation-Unnamed_6
Genes (52): ABCA12 IDH3G RGN DOC2B VEPH1 TNNC2 CACNG4 FGGY SLC14A1 UPK3A F7 SACK1C AMELX CLDN18 PKLR CREB3L3 AGR3 CDKN2A PCSK1N DRD2 CLDN3 CPNE6 XPNPEP2 SLC1A7 CPLX2 ISM2 SFTA2 PTGDR VNN2 SLC22A12 HSPA4L DUSP15 NICOL1 PNPLA3 SPACA3 CYP4F2 MAP7D2 KIF19 CLDN9 RAB40AL GABRP VNN1 FAM3A F10 SERPINA7 MUC6 CA8 RBP2 L1CAM SLC8A2 TMEM187 MATR3
